Source: Rummagene, which extracts columns of genes from supplementary tables. Genes are given as human symbols even where the study used another organism, and not in the table's order.

Genes (79): ALCAM, ANPEP, BST1, BST2, C5AR1, CCR5, CD101, CD109, CD14, CD19, CD2, CD226, CD24, CD27, CD28, CD34, CD36, CD38, CD4, CD40, CD44, CD47, CD48, CD55, CD59, CD81, CD84, CD86, CD9, CD93, CDH1, CDH5, CSF1R, CXCR3, CXCR4, DLL1, DLL4, DPP4, EGFR, EIF4EBP1, ESAM, FLT3, FUT4, HAVCR2, ICAM1, IFNGR1, IL3RA, IL7R, ITGA2B, ITGA5, ITGA6, ITGAV, ITGB1, ITGB2, JAG1, KDR, KIT, LAMP1, LAMP2, LY9, MCAM, MET, NCAM1, NGFR, NT5E, PECAM1, PROM1, PTPRC, PVR, SLAMF1, SPN, TFRC, THY1, TLR2, TLR4, TNFRSF1A, TNFRSF1B, TNFRSF8, VCAM1
Column: srep21041-s2.xls-screening-Supplementary_dataset_S1
Caption: Supplementary Dataset S1

Paper: PMC4756711
